Paper: PMC11321383 (part 2 of 3)
Source: Rummagene, which extracts columns of genes from supplementary tables. Genes are given as human symbols even where the study used another organism, and not in the table's order.

Column: mmc2.xlsx-Sheet_2_24-h_exposure_to_A20-Unnamed_0
Genes (2432): SNX11 HIBADH IGBP1 SLCO3A1 PSMA5 GRAMD2B TBC1D25 ECM1 RPL7L1 MYL12A ADRA1B POU5F2 IFITM3 PDZD11 CDC50B PTX3 GALNT6 DPY19L4 PTBP2 TLR6 DCLK2 MTCH1 MUS81 JUP DPYSL3 FADS2 NHSL3 PPME1 LHPP ZNF738 SMIM7 SAMD4A RPL10 EDF1 EPPK1 TIPARP JADE1 S100A6 EFEMP2 RIN1 TYW3 GNG11 SOCS2 CYP4V2 INSYN2B NOTCH2 ZNF714 AHI1 SFI1 CSMD2 CHIC2 COLQ NUCLEOLIN FOXRED2 ARRDC4 AFDN LAMC2 OTUB1 NFYA SYNE2 NREP AKAP9 PAMR1 YIPF3 MMD PTGER3 SHROOM3 CHST6 RELL2 PEBP1 UBE2R2 CCNI SF3B5 PMM2 CTNNB1 RPL3 WBP2 ZNF66 ZNF154 TOM1 ATP8B4 MRPS7 OTUD1 ZNF622 SNX30 AHCY POLD3 HSPA4L ARHGAP44 JAG1 DDB1 NRCAM SATB2 STK17B DPY19L2 ZDHHC2 CASP8AP2 BLTP3A C6orf132 PSG9 FIBP TAPBP PXMP4 TPR SPOCK2 HAPLN3 ZDHHC7 TRIM32 ADGRD1 UPK1A PCF11 CYP46A1 ADCY6 ARMH4 ZNF91 LRRCC1 ZNF441 ZNF518A MPLKIP ZNF730 MARCHF4 ZNF789 PKP4 LAMP1 EXTL1 ZNF418 CDS2 GARIN1A KLHL24 NF2 ALDH1A2 JMJD7 CNN3 YBX3 KANSL1L PSMD8 MGAM TUBD1 ADAMTS1 TAGLN2 TRIM24 SRF VCPKMT CC2D2A CCDC82 IDH3B GJA5 FAM78A ZCCHC4 CYP20A1 DRAM1 MRPL28 KRABD2 RHOJ EFNB1 LRP5 ATP9A METTL2B VN1R1 CFL2 SH3RF2 TRIM56 ARHGAP28 DEPDC5 GID8 KCNQ4 CHRD ARID5B PIK3CD DPF3 RELB CENPE RPS7 RCBTB2 MMS22L BMPR1B ZNF410 PCBD1 JAK2 ALDH3A2 ELOVL6 MPPE1 MINPP1 ACTG1 MATR3 DENND2A EPHA5 ERMP1 PJVK TMEM154 SCUBE3 ZXDB ELOVL3 ZFPL1 PGBD1 SNX18 VCAM1 RNPEPL1 LSG1 RPL19 PHAX MRM1 CTDSP2 ARID5A CLEC3B ATM SYNE3 GABPB2 AMOTL2 RNF150 SCFD2 RAB23 RNF34 MYADM KCNJ8 ITGA6 EPHB2 PDHB FBLN1 TRIM38 CCNE2 ZNF439 RER1 SOX4 PFN1 TUFT1 PIM1 SLC23A2 GPRIN2 BCOR SEC61A1 CDCA7 NAPB SPATS2L EXOG VDAC2 LOX TOP6BL RPS16 MPP7 NUTF2 GDF11 GHITM UGDH CA9 FBXL2 TRIM52 KLHL27 CCR7 TIMP1 SLC50A1 ESYT2 LRRC42 TBCE SLC39A9 TRNP1 HDAC5 EVC RFNG BIVM BCAR3 CACHD1 RABEPK RNF5 DAD1 GLMP EPHA4 ZNF680 SND1 ATP5F1B LDLR BLVRB FSTL3 UBL7 LSM1 ABHD8 MSANTD2 MXRA5 WDR91 KIAA0586 DNPEP PANK2 B4GALNT1 OBSL1 VIM THAP4 DAPK1 TMEM200B RHOF TSKU MMAB NPW EIF3K CEP290 MAGED4 DENND2B CYSTM1 SRRM2 RBM5 SNU13 AKT3 TGOLN2 LCAT GPLD1 CFAP44 LOC122539214 ZBTB18 ZNF793 MTARC1 ZNF626 GFPT1 RHOC JSRP1 TARS3 CNTRL EMD CLN8 MMADHC AP3B2 F2RL2 TCEANC2 TSPYL2 ENTPD7 DCUN1D3 BCKDK DKK3 AQP1 TMEM47 HEATR5A HERPUD2 CCDC8 FRAS1 GORASP1 PIWIL4 ZNF43 LRIG2 FAT3 KCNN4 ZNF273 CRYAB STX5 CCDC34 TDG ZHX2 CCDC150 TRAPPC6A CKB MAGED2 CCN5 WDR1 CDKL3 MAGED1 FTCD PRDX2 ALDH4A1 HSPH1 SELENOW COMTD1 ZSCAN23 ARL4D PTP4A3 BNIP3 DCLRE1C ADAMTS7 PGD ABCB6 MAB21L1 DRC4 ABHD18 MPI TGM1 MORF4L2 ZGLP1 FSCN1 C17orf75 DNAH5 SEPTIN2 C1orf198 PPP1R2 NFYB JAK1 PRDM15 ANKRD36 CEP295 KCTD15 ABHD11 RETREG3 ADAMTSL1 RPL36 BCL9L SLC39A14 B4GALT1 RAB27B NR1H2 CCDC18 IPMK GCAT WDR18 RBM15B NIBAN3 CBX2 KLHL3 ARHGAP27 HAUS3 EN1 KCND3 MT1F ARHGAP20 TAP1 AGAP4 ADAT1 ZNF107 APOL2 ADAM8 LOC122526780 RASA1 NPTN HERC6 GARIN1B TM7SF2 DXO DUSP16 FNIP2 FH TET3 PARD6A GOLGA8A CCNA1 SWAP70 PTPN14 TMEM170A MRNIP DNHD1 VAMP5 UQCRH NGF CDK18 PAWR KRT86 PRICKLE1 ZNF587 IRAG1 QKI CSDC2 SLC7A4 COXFA4L2 SARM1 KRABD5 PANX1 CCDC57 ZFP30 TBX19 IFNAR1 ZNF630 DIPK1A GET3 CCDC125 ARF5 SLC20A1 NIN PLXND1 CEMIP TFDP2 RNF181 HOMER1 TSSK6 TP53RK MOCS1 COX4I1 RAB42 RPL5 PARP12 RSU1 PTK2B HDGF CSRNP1 TUBB2A KIAA1549 STEAP2 ALKBH7 FRMPD3 HMGA2 FILIP1L ZNF431 PKP1 PRDM11 NBPF19 TGFB1I1 MMRN2 SLC25A3 MRPS17 FBXL16 DOK3 ARF3 ZDHHC3 UBTD1 DLX1 ARMC9 TET1 NOM1 PRIMPOL PTGIR NFXL1 TEAD3 RPAP2 KRIT1 CDKN1C AREL1 ITGAV BOK HNRNPL DAG1 OSGIN1 SETD4 CTXN1 PCYOX1L ANGPT1 AP3M2 ECSIT TRIM66 ASH1L FBXL22 CAPNS1 ZBTB25 GAB2 POLR2E TMED3 BAZ1A DDX55 LATS2 NLRP10 TRIB1 RPL27A SDHC LARP6 DLST RWDD2A DUSP14 EIF2AK2 ACOT9 ITGBL1 ZNF506 ACTN4 NUSAP1 SMIM1 CEP170 TMEM170B LGALS3BP SLC9A1 COL24A1 CCDC66 NDUFS4 PDHA1 PTPRH ZNF211 PIP5K1A NAPEPLD TGIF2 SEC31B RTN3 MYC ADM2 TNFRSF21 SFXN5 SLC35A2 KRTAP2-3 PDLIM4 SSH1 ZBTB5 CDK5RAP3 MCM3 CNTN3 RPS23 ELMOD3 RSKR MRPL44 ETV5 GNB3 PXDC1 RPL15 EFHD1 GPR52 MMP28 CCDC93 CEP135 COLEC12 SINHCAF APCDD1L ANKRD24 LRATD2 ZNF10 SUMO3 PFDN1 ARNT2 VIT NAPA DCTD PTGES2 TRPC6 C1QTNF4 ATP2A1 EXO1 SPTLC3 FBXW10B GJA1 GDPD5 GGT5 PDE1C CIAO2B TMSB4X RCAN1 RNF167 NT5DC3 TOMM22 A4GALT SLC20A2 TP53 FAM227A LMCD1 PDLIM3 LTB4R ZNF682 INPP5K ATXN7L1 ZNF221 FLT1 LANCL2 LHX4 NBPF20 YIPF2 PRSS23 SUGCT GXYLT1 BMP2 MBD4 SLC2A6 PER1 CIMAP1B ANGPTL2 CDK5R1 TRIM45 IQCC ASXL1 MPHOSPH8 ACACB ZNF449 HACE1 ARID4B AADAT GNG2 CNN1 ZNF483 BAG2 RASSF7 RARRES1 PLCB1 MYH11 HES4 KLHDC7B ZNF69 SMAD9 PTOV1 SPPL3 LRRC57 RRAGA SRA1 UQCRFS1 OXR1 PPP1R12B ID4 SELENOP GARS1 NBPF26 RPL9 SLX4 CCDC71L FOXN3 PLXNB1 TTLL3 MAP2K1 PSMB7 SLC29A2 DOCK11 ZXDA PEX39 TMEM79 SLC7A11 USP49 ARFIP2 C2CD5 MYO1E ALDH9A1 ZFC3H1 POLR2C MARS1 SLC15A3 CPNE1 PELI2 SPIRE1 INPP5A COX5B GNG7 COX8A IL32 ZGRF1 ZNF589 ENC1 GRAMD1B SLTM SRC SLF2 UBXN1 HIKESHI PTPN13 CNST CPEB1 TBCC SHMT2 CNNM3 OSBPL6 ZBTB42 MELTF ASPH SNTA1 TMEM131 SLC35H1 PER2 FCRLA PIEZO2 FBXO32 RFLNB CDH3 CDK5RAP2 HSF4 KCNMB3 ADAMTSL4 PALM KANSL3 SREBF1 TUBB6 CYP1A1 YLPM1 QARS1 USP2 HIP1 OSBPL2 CAPN1 UPF3B LMLN RRAD DNASE1L2 ZBTB40 SLC1A2 STX10 ETV6 PEPD CLSPN NMD3 FLOT1 CSRP2 GRIK1 ITIH3 MKRN2 BSG TRPC4AP RAB35 NMNAT1 ATAD2 SNN SMIM12 CCR10 EMC6 BOD1L1 MAPKAPK3 CTF1 MFAP3L IL12RB1 TAS2R3 SLC8A1 JUND FZD2 SPSB1 L3MBTL1 CDK2AP1 ZNF141 SLC6A9 DVL3 UBA1 PSKH1 PEAR1 ZNF30 CCN2 CTNNAL1 CLIC6 TRRAP PCBD2 GRK5 CLCN2 LY6K TPM1 ZNF724 PJA1 CREB3L1 SPICE1 FUOM RHOBTB1 RPL38 RHOG KLC4 TFAP2B NFKBID SEC13 BCL6 SERPINE2 MGP LIAS SLC6A17 WFDC1 DHCR7 ERCC2 NAA80 COPA PGBD4 ARSJ CTIF SPOP SERP1 FMO1 GYPC BTBD3 PPP2R5B LAMP5 MYL9 GBP2 TRIO TIPIN MIF4GD KCTD16 DPYD NFKBIA ID1 ZNF519 MSH5 TAF1A PCDHGC3 XBP1 SELENOM MEAK7 IMPDH2 PTK2 SLC22A15 PDE5A TJP2 NOX4 TMEM169 PDE7A TOX MTHFD1L RPL23A ARHGEF10 TCIM EEF1A1 BDKRB2 WDR27 PCDHGC5 PCBP4 SNRPA ACSS1 NSRP1 CEP83 CEP250 ZNF628 PLEK2 SLC25A30 CFL1 RAD23B SPOCD1 ADGRL4 CTSO CACNA1G SVIL ZNF467 ACTR1B PMFBP1 ZMAT1 PVR PAM16 KRT7 PIK3R2 EPS8L1 PHIP GSTA1 NOPCHAP1 HSPA2 PACS1 TLL1 SKIC8 BDP1 LRP2 HES1 PIGX RIMS4 RPL37A ANKRD29 DRC9 PCDH7 PIK3R3 ZNF594 PSMB1 TPGS2 ETV1 ABCC3 UBXN6 RAB40A RFX8 DSE BRI3BP TTPAL EHD2 ACTR1A DGUOK MLST8 WNK1 TAF8 VGLL4 CEP78 CAPN3 GLRX CATSPER2 CROT TCEAL7 ENTPD1 SHC4 NENF DBT STYK1 NME4 KLF5 STXBP1 OSBPL9 LACC1 TNS3 ZBTB8A R3HCC1L ITGA2 TSPAN2 EYA1 COPS6 RAB3GAP1 WNK4 ANKRD36B IFI44 CARS2 ZNF385B SERPINI1 VTN ANKRD6 TPST1 AGBL5 KIAA1549L NUDT16 ZNF846 ERCC6 NLRP1 CABLES1 ANTXR2 SCD DMAC2 UGP2 SEMA6B TRMT13 ERN1 CDKN2B GYG1 MYLK QRICH2 VAMP1 NT5E SLC1A4 NSMCE3 GBE1 ANK1 TUBB3 IRS1 ANG MMP2 ERAP2 OLR1 MTMR14 PIR AKR1C2 TUBA1A PANK1 VDR STAT5A KANTR FAM53C KLHL38 TSPAN18 MSTN FBXO48 KARS1 MYB INHBA TBC1D8 RPS5 UXT DNASE1 TAF3 CLK2 PRDM8 EPAS1 ZNF426 DFFA ZNF45 NBPF14 IDH2 DAP TMEM64 JAM3 POSTN ADM SAMD10 FSTL1 TUBB2B POLDIP2 MROH9 PAQR4 ATP2A2 NDUFS5 RAB38 FBLN5 LHFPL6 ACTA2 DUSP6 CD7 GFUS JADE2 COX7A2L ARGLU1 AARS1 MIF GIPC1 FSD1L DCBLD1 STAT5B E2F8 DDX39B AARSD1 ATP6V1B2 PPARGC1B LPCAT2 FOXO1 EDIL3 MARCHF9 RXYLT1 PPIA ENOSF1 GLS ITGB8 ZRANB1 CTSH ALDH1B1 CCDC107 TBX3 WDHD1 MARVELD1 LITAF BRD2 MGRN1 P4HB EPS8L2 CCDC81 SPRY2 GLIS3 PPL ANKMY1 B4GALT6 PPP2R1A LYRM7 CCDC74A MARCKSL1 ACOT1 PROM1 PACSIN3 NPR3 ESYT1 POLN PTGER4 TBC1D12 VPS37C YIF1A SCAMP2 SLAIN2 ADRA2A DCAF11 SH3KBP1 FABP3 STRIP2 TINAGL1 CREG1 FAM110B MLH3 IFNE ZNF493 NEK6 BAG6 VEPH1 LTO1 ST6GALNAC5 STARD10 DST ARPC5 AGAP9 RHOBTB3 GRAMD1C CDK7 NUAK1 ADAMTS9 RAB32 NBAS STAC CCND1 C1QBP AFAP1 ZFAND5 RBM6 ULBP3 RGS5 RSPO1 HELLS ZNF829 SMARCC1 AHRR NBPF12 NPIPB5 HMGN3 PCYT1B NUTM2A NCKAP5L DUSP3 CCNB1IP1 STIM2 LINS1 CELSR2 GXYLT2 MTBP RNF187 BPTF NUDT6 DNAJB4 NFS1 DHPS ACOT2 ENPP1 CAP1 COL6A3 PRNP PSMB6 CLCNKB NR4A1 ATXN1L PSMA7 DPYSL2 LMOD1 TNRC6C RASGRP2 FLNB CCT3 RIMS3 PSMC4 CLK1 FMN1 WASF2 AP2M1 LRRC59 PLEKHG2 PLEKHG4B RTL3 OTUD3 SLC7A14 NECTIN2 ZNF611 UPF2 CYB5R3 ATXN7L3B ZMIZ2 MTSS2 PAXBP1 SRXN1 RND3 MICOS13 MRPL3 SYNPO2 GCNA DPYSL4 GLCE MLF2 XYLB CSPG4 PIGS DACT1 ATXN10 RAF1 NSD3 MOSPD3 ADGRA2 TXNDC11 FGFR2 SLC35F6 FAM111B PODN ANKRD33B PDLIM7 SYCP2 SLC16A6 TMED4 ANXA3 PARD6B ZNF514 GPR137C TGFBR1 COPZ1 ZNF570 PXK CEP120 IGFBP5 HECTD4 SPRED3 DMXL2 CALHM5 PLAU PEX10 NOTCH3 ELN IGFBP6 RPLP2 SDHB PTHLH ASB7 DRC8 COMMD1 ATP5F1A SSH3 RPS6KA5 NCEH1 C12orf75 KRTAP1-5 ENDOD1 NKTR FTL FAM161A TIMM23 FRA10AC1 TOMM20 PREX2 PLAUR MCU PCDH10 SPRY4 FLOT2 DERL1 ARHGAP1 HSP90AA1 CCDC15 AMBRA1 SLC9A7 ACTR3 SLC27A1 SKP2 COPE PDCD6 XPNPEP3 UHRF2 NR4A3 NRP2 NBPF8 GPX4 CYGB ZNF780B ATG13 TLN1 OMP ZFAND3 L3MBTL4 METTL26 TENM4 CSNK1A1 CLMP THEMIS2 RBL1 PHPT1 RASL12 LAMA3 MGST3 SHISAL1 NDUFC1 SLC37A3 HECW2 TEAD2 HPX SLC30A1 CPLANE1 SYT16 CS MAST2 HDAC9 PHF20 JUN AIMP2 SERAC1 GOLGA8B PPP1R3B ATXN1 PLEKHO1 SLC25A4 IRAK2 TIMP2 TMEM205 CAVIN2 AKR1C1 IFITM2 ZDHHC23 ZC3H8 SLAIN1 KRT9 KCNS2 GFRA1 NALCN OLFML2B CCDC88A IGFBP3 PEF1 MCM4 LPCAT4 DUSP8 CTNNA1 DAPK3 RAB33A WDFY2 GPRC5A COPG1 SULF1 APBA1 ADD1 CAV2 TAF1 AMFR PTRHD1 DNAH1 TMEM171 NBPF15 DNAJA4 NSMF C5orf34 ACTMAP GOLGA4 PARVA ANKDD1B VCL MAPKAPK2 RTTN BCAS4 INMT YWHAE GBP4 RPS6KB2 ACTG2 CYTH3 BTF3 PARK7 PDGFRB BMP1 TLR5 C6orf163 TMC1 LRRIQ1 GABBR1 NOXRED1 CCNDBP1 ADAMTS5 BICD1 IRF6 CENPC ZNF26 MMP3 IFT20 LRRFIP1 STK38 PSG5 PDGFRL KCTD20 LGALSL FSIP1 HIPK2 PCOLCE2 AGO3 ACTC1 ARPC4 CAPZB PLPP4 ATP5MC2 BHLHA15 CPT1A ADH1C DAB2IP CORO1C SLC18B1 ZNF414 CLDN15 PLSCR1 CITED2 SLC7A6 CCDC14 MAN1A1 KLHDC3 ZFP62 CLEC2D LAYN CARS1 DBN1 BTBD8 MXRA8 CEP126 NEDD4L RNF10 LRIG3 GNAS LCMT1 PAPLN NXN FGFRL1 TRAM1 RPL12 PALMD NSD1 KCTD11 IMMP1L ZBED2 MARCHF8 NBPF11 SELENON TAS2R30 DBNDD2 ALG6 GNA14 RPS15 H4C6 MRAS RGN INTS6 PKP2 ATP6V0D1 ZSCAN20 KDM5B PLAAT3 MACROD1 CSRP1 UBFD1 CXCL8 COL5A2 CCDC106 MSC UBE2D4 NUAK2 ODF2L AMZ1 COMMD7 LIX1L HADHA C19orf44 TPD52L1 LEPR ARL13B MEF2D CAMK2D HRH1 GDF5 STXBP2 LRRC34 ZNF337 ZNF891 VAV3 CRIM1 DEPP1 RNF121 TPRG1L URB1 SMAD3 PGR STC1 SMG1 IMPDH1 DNAJC30 SNX17 TGFB2 ZSWIM5 IQCN ZNF100 ASS1 DLC1 ARF1 THBS2 SLC25A34 RAB3D CENATAC TPM4 IFRD1 NDUFS8 ACIN1 PPP1R13L PI4KA KCNC4 NQO1 G6PC3 GVQW3 MIEN1 FAM220A WARS1 PSD3 ICA1L WDR13 ATG16L2 LRRC41 SH3PXD2B GON4L HPS4 HIGD2A KRT18 LRRC37A3 EIF3I ARL2 NCK2 PARD6G PKD2 FBLIM1 SDC2 RRAS TRAF4 DNA2 IRF2BP2 HACD2 ZNF675 MANBAL SGPL1 MSH2 ZNF721 ITPRID2 SECTM1 PLPP1 L2HGDH NDUFB10 SLC44A2 ITGA5 DYNLL2 TINF2 FAM228B ERGIC3 ZNF844 DEPDC4 RARB ZNF135 TCOF1 AKT2 SYS1 TP53I11 ZKSCAN2 SORBS3 CDC14A TRAPPC1 ANKAR ANXA2 CEP152 PYROXD2 ANXA5 CWF19L2 S100A3 NRBP1 PLS3 ORC6 C3orf62 RPS21 TAGLN RPS18 JHY UBAC2 PCGF2 RUSC2 NOCT SCCPDH NPIPB11 EFR3B CACNB3 IGSF9 UBALD1 EIF4H CDH11 MAP1LC3C UBE2D2 CISD1 PRICKLE2 ZNF90 SHKBP1 GEN1 B3GALNT1 CD99L2 PKIG ZNF397 FERMT2 NUDT14 TMEM97 TENM2 PPFIBP2 MOK RFFL ZBTB22 PGAM1 ZNF440 ETV4 ESM1 ZNF383 MAML3 TMEM132B ERCC3 PPM1K VASP SRSF8 BAMBI NEDD9 SLC9A9 PSMC3IP CAVIN1 ARHGAP11B CDK16 DUSP4 MB21D2 FBXW8 MSRA SLC24A3 ADAM20 FLNC KLHDC2 ZNF704 ARPIN HRCT1 ZNF226 CACNA1H DIRAS1 XNDC1N TMEM14C HTRA1 STX1A BHMT2 CEP350 NMNAT2 AMPD3 NDRG1 TMEM217 SLC2A4 TGFB1 EIF3G ENAH TYMP NR1D1 SCAMP4 ARRDC3 GBP1 SETDB2 TMEM183A CDV3 TOP1 ETNK2 STX11 GPATCH2L AAK1 BRD4 PASK MAP3K7CL RPLP0 NYNRIN PGRMC2 SNTB2 AR SYNGR2 PRKCA PNPLA3 GSR VGLL3 RAD51D SUSD2 FTH1 ANKRD36C SPAG9 WWC2 TNS1 CXCL3 EIF5A SORT1 ZNF852 LAMB1 ZNF429 PTGES3L RNF122 PYCR1 PHTF1 TAS2R5 LY6G5B NHSL2 FAM124A UCP3 NPIPB4 GTPBP1 MEST LDAF1 SSR2 KRT17 JMJD8 RRAS2 MBOAT1 EIF3F MAPK3 SLC17A5 ERI3 CD9 LRRC32 PLTP DSTN SFSWAP ATP10A FAM167A SIDT2 RASGRP1 FBXO7 CRTC3 ANAPC15 PSMF1 CDADC1 ING4 XRCC2 CFAP53 SHISA2 FPGS PSG2 SDCCAG8 ZNF814 LOC102724428 MYRIP SLC44A1 PAG1 CTSL COP1 COX7A1 PRMT1 SNED1 CREB3 CHRNA10 ANKRD13A PTPRB SNRPD2 ORMDL2 ZSWIM4 SPARC ABCC2 FOSL1 TRAF5 PABPC1L BDNF MFSD8 PDLIM5 TBC1D17 POLR2J3 RGS7 SMIM29 FHL1 RTN2 SCPEP1 ADGRL3 R3HDM4 HACD1 RPL18 MBP ZNF331 GNRH1 DDAH1 RBM3 GCNT4 PRKAG1 PTGR1 RPL35A LGALS1 MYOZ1 SHQ1 CCT6B SEMA3F MAP1LC3A ZFP14 IGSF23 SLC25A29 AVEN METTL5 ZNF417 ZNF713 EREG NXF1 DYNLT1 STX12 MGARP ENOX1 CARD8 GPI HUNK UQCRC1 DZIP1 DMPK ZNF808 CCDC126 PTGIS THBS1 AKAP13 GLUL STAT3 EIF3D CCDC80 ARHGEF2 EIF4EBP1 CEBPA FANCL ABCC5 FEM1B EHD1 FOXO3 GPR176 ABCA3 C17orf100 EXTL2 NIPAL4 TNIP1 ZNF540 E2F7 CHAF1A FAN1 ANPEP ZNF432 FOXK1 TCEAL3 OGA VLDLR NECAB2 ANKS6 ENTPD4 RIC1 SLC25A37 KRT14 DCTN2 NAGLU VPS72 ZNF442 PLA2G4A FHL3 RNF41 TRAF7 CLGN MRPL11 GOLGA6L9 TRIP6 RPL4 RPL18A FRMD3 PCDH1 C1orf226 GNAI2 JAM2 STC2 EXOSC2 GLI3 DHRS3 EIF2D PTPA ADGRE2 DCLK1 CYB561 AFG2A GCLM TRIM25 PCCB C5orf46 RBBP6 KCTD1 HAX1 ROR2 PDLIM1 GOLPH3 WSB2 COL3A1 RNF144B KRT81 SERINC5 TEAD1 BSN OXTR MYO1C BAIAP2L1 KRABD4 RARA BCL2L13 ANO6 CNTN1 MDM4 NTM FLVCR1 CLK4 TPM2 PRXL2C CHMP6 SERPINE1 MRTFA MCM6 AMPH DCTN3 C9orf72 EIF4B HDAC3 MRPL54 MARCKS JOSD1 SCO2 GNB4 KRTCAP2 UBE2E2 DHCR24 PLPPR2 WNT6 WDTC1 RIF1 ATP8B2 COBLL1 SYTL5 NXPH3 UCP2 SIAH2 OSR2 LIMS2 SLCO4A1 ZNF318 B4GALT2 PTPRQ CASKIN2 PDIA5 TOP3A CLTB MACF1 NPHP3 ACVR1 TXNL4A RSPH3 DYRK1B TYW5 PRPS1 ATP8A2 TCF7L1 PCIF1 PHLDB2 ZDHHC11 ZNF610 NANS DLGAP4 MAF1 SPATA33 MED8 PPP1R11 CHST2 DMTF1 ACYP1 PGM5 MAMDC2 TBX4 STEAP1 PALLD RAB4A EED ZDHHC4 FAM167B UBL4B RGMB UBAP1L MID1 CRY1 TICAM1 SYNDIG1 ILK NNMT IP6K1 ARHGAP17 SHC3 RIMBP3 DAAM2 RACK1 HSPB7 EEF2 SHANK2 STK11IP MTHFSD ARHGAP23 ACTN1 TTC27 USP43 PGK1 ADRB2 CD151 CARM1 IPO5 GMPPA GULP1 MXRA7 PPP1R15B PNRC1 EGLN2 YPEL5 PIGT UBA52 BLID TAS2R1 JPH2 JMJD7-PLA2G4B STRADA NAA60 EEF1B2 ARHGEF17 LOC124904411 BAZ1B SLC15A4 USP4 IL7R PSME1 KIF27 SGK1 TSC1 POTEE MPZ CNN2 LYPD6B TMEM63A YIF1B RNF216 ATAD5 CYFIP1 ANKRD26 NAP1L2 UACA ABLIM1 FDFT1 FBN2 IFI44L IFI27 LRP8 XRCC6 RUNX2 SLC16A9 FST ZNF841 SEC11A CCDC191 PCNX2 ATP5MC3 EPGN THBS3 INTS2 CHMP4B FADS3 ZNF75A CA12 TCP11L2 ACTB MBNL2 FAM43A WDR76 PPP1R3D PAPSS2 MARCHF5 PEX11G NPTX1 CYP26B1 ABHD3 HSPA12A ELFN1 C1QTNF1 PCDH18 ZNF354C FHL2 NRXN3 VPS28 ZNF485 ALDH18A1 S100A4 DDX19B TRAP1 VSTM2L TSPYL4 ALPK1 CDYL PRKAG2 KIF21A IDH3G MAP3K8 CAMK2N1 NUDT3 METTL8 SNX12 LASP1 TIMM8A NBPF9 BLMH RNF208 NOS1AP SGMS1 SERPINH1 HSF1 TNFAIP1 SRI SIGIRR EFCAB11 DRP2 PM20D2 MUC1 CMTM8 LPAR2 SRGAP1 GABRE SH2B3 FAHD2A RMI2 TPT1 SANBR ZNF692 ALDH5A1 RDH10 CCDC142 DBNDD1 TENT5B NUDT13 TARBP1 CDC42EP1 MYH9 GPAT3 MAP4K4 HDAC8 SMIM14 MSN UBE2V1 FOSL2 PPIG PLXNA4 RASSF3 TEP1 GLIPR2 MYL6 LRRC20 PLCD3 TMTC2 ETHE1 CDH2 DDA1 ST3GAL3 ZNF471 NECAP2 FGF1 ATP2B4 HFE CDIP1 SEH1L TAS2R4 NDUFA1 SMC6 NEK7 GCH1 EIF5AL1 GYS1 KNOP1 CYP1B1 TP53INP2 HSPB1 SLC37A2 PRPF38B ZNF44 KL PODXL ZNF85 POLG2 C12orf76 GABARAP C19orf18 TBC1D22B CPXM2 RTF2 CCDC69 S100A5 KCTD10 CCDC148 CDC42EP3 HCFC1R1 ICAM1 CNNM2 TSEN2 CEP95 SYDE2 PTPRR TTC21B BRCA1 TOMM34 RGS7BP PRR16 DDX1 POU2F2 CEP43 TBC1D9 ZNF559 PHF13 ZYX AKR1B10 BCAM TES KCTD12 PPIB SYNJ1 DLX2 LBH ZNF708 XPNPEP1 NCOR2 SZT2 VSIR MAFF RPL8 PSG1 CASZ1 NACC2 SLK STK25 RCBTB1 ZNF577 ZNF607 ZNF718 OAS3 SARS1 SMYD4 ZNF862 ADAMTS14 DNMT1 CFAP96 PSG11 SLC35G2 KLHL33 MSRB1 FAM114A1 C4orf33 PTPRN ZNF717 C2orf68 PSD2 S100A16 SLC22A4 UXS1 SF3A2 TRIM67 SAMM50 RNF185 CRIP2 ZNF83 ANXA6 MCAM CALCRL HOGA1 INPP5J TCHP CEP72 UBXN2A RBM24 NPRL3 SLF1 RHOA FKBP9 ZNF595 RBM12B SRPX2 TIGAR CHAF1B ERBB3 GNB1 WFS1 RASSF2 NDRG2 BBS5 MSRB3 NASP RPS3 STING1 ZNF234 STARD9 CEP57L1 KDELR3 GPR162 FLNA PANX2 TMEM192 SP6 KMT2A PKIA EXTL3 DNAJC24 TTLL4 RASGRP3 GSDMB DRAXIN GNB2 NDUFAF3 S1PR2 ANXA11 PAXIP1 GALNT11 HMGA1 NBPF10 SLC29A4 NT5C3B ATP1A1 PTK7 GPS1 TSPO ADAM19 MEX3C CRABP2 AAR2 C11orf91 CAPRIN2 LDB3 C5AR1 ZNF138 CCDC134 ARHGAP33 GPATCH11 NFKBIZ RAB11FIP1 DUSP1 CYFIP2 SLC25A45 RPL24 DNMBP FAHD2B C18orf54 IFT54 KCNIP2 POFUT2 PCNT ZMIZ1 CACNG4 RABGAP1 LUZP2 KCNAB2 SPON2 MTERF2 ZNF736 GOLGA8N LXN PHLDA1 ZCCHC2 CDRT4 ZNF700 PCSK9 REC8 EIPR1 VPS52 DOP1B BLM TMEM127 ZNF219 MYOCD MOCS3 CEP128 IGF2 LTAP1 FAM89A ORC1 HTATSF1 SERGEF FASTKD1 PGM1 CCNG1 LUC7L3 FMO3 SAT1 CCDC3 RGL1 DDAH2 BTBD2 ACTR2 EXT1 PDLIM2 NIPSNAP1 RPS14 RILPL2 KRT80 TGFBR2 PLAGL1 GAS1 PIK3C2B PHB2 PRKD1 SREK1 NRP1 RTL5 NPIPA1 SLC25A27 SPINT2 QTRT2 PRDX6 WDR31 KDELR1 ABCG2 FNBP4 SHROOM2 COL13A1 PPP1R14A ACOT13 THSD7B PPP4C IFFO2 ZNF75D HERPUD1 SERPINB7 LIF PRPSAP1 SCN1B TRPV1
